Paper: PMC11701874 (part 2 of 2)
Source: Rummagene, which extracts columns of genes from supplementary tables. Genes are given as human symbols even where the study used another organism, and not in the table's order.

Column: JCP-240-0-s003.xlsx-UP_FC_1_5_RPMI_Tat_vs_RPMI_iTat-gene_name
Genes (844): ABCA5 ABCA6 ABCA8 ABCB9 ABCF2 ADAMTS3 ADARB1 ADAT2 ADGRV1 ADISSP ADSS2 AEN AFG2B AFMID AIRIM AK6 AKAP1 AKR1C1 ALDH5A1 ALG1 ALG3 ALKBH2 ALKBH3 ALYREF ANAPC5 ANKLE1 ANKRD30A ANKRD37 ANKS3 AP3M2 APEX1 ARID5A ARL4A ARMC6 ARPP21 ARRB1 ASB9 ASCL1 ASRGL1 ASS1 ATAD3A ATAD3B ATAD5 ATF4 ATL3 ATXN1 AXDND1 B4GALT2 B9D1 BAG1 BCCIP BCS1L BLM BLVRA BNC2 BOP1 BRIX1 BTG1 BUD23 BYSL BZW2 C12orf43 C18orf21 C1QL4 C1orf174 C1orf21 C8orf33 C9orf78 CAB39L CACNB2 CAD CALHM2 CALM2 CAMKK2 CASP3 CAV1 CBLN2 CBX3 CCDC112 CCDC124 CCDC137 CCDC138 CCDC51 CCDC59 CCDC66 CCDC73 CCDC74A CCDC77 CCDC78 CCL3L3 CCND2 CCR4 CCR7 CCT2 CD163L1 CD320 CD58 CD80 CDC123 CDC14B CDC25A CDC42BPB CDCA7 CDK4 CDT1 CEBPB CEBPZ CENPK CENPV CERKL CFAP210 CHAC1 CHCHD10 CHCHD4 CHEK1 CHN2 CHPT1 CIITA CISD1 CISD3 CLEC2D CLNS1A CLPTM1L CLUH CLVS1 CMSS1 CNBP COA7 COL5A1 COLGALT1 COPRS COQ3 COQ8A COX16 CPEB1 CPED1 CPNE7 CPVL CR1 CRLS1 CSTF2 CTPS1 CTU1 CTU2 CTXN1 CUTC CXCR4 CYP27B1 DAB1 DCAF4 DCAF8L1 DCT DCUN1D5 DDN DDX10 DDX18 DDX19A DDX21 DDX31 DDX46 DDX51 DDX54 DDX55 DDX56 DEAF1 DENND1B DEXI DGKI DHODH DHRS2 DHX34 DHX37 DKC1 DLAT DNAAF2 DNAJC12 DNAJC19 DNAJC2 DNPEP DNTTIP2 DPCD DPH1 DPH2 DPH5 DPP7 DPY19L4 DRAM1 DUS1L DUSP11 DUT EBNA1BP2 EBPL ECE2 EDNRA EEF1A1 EEF1B2 EEF2KMT EIF2B1 EIF3B EIF3M EIF4B ELAC2 ELL2 ENPP2 ENTR1 EOMES ERBB4 ERGIC2 ESF1 EXO1 EXOSC2 EXOSC4 EXOSC6 EXOSC7 EXOSC8 EXOSC9 FABP5 FADS3 FAHD2B FAM216A FAM241A FAM9B FAN1 FAR2 FARP1 FARSB FASTKD2 FBL FBN2 FBRSL1 FBXL7 FCRLB FGFR1 FJX1 FKBP10 FLVCR2 FOXG1 FOXP2 FRMD6 FRY FTL FTSJ1 FTSJ3 FUBP1 FUCA2 FYN GABRA3 GABRB3 GAD1 GADD45B GALNTL6 GAR1 GAS6 GATC GEMIN2 GEMIN4 GEMIN5 GEMIN6 GFOD1 GINS3 GNA15 GNL3 GOLGA8A GPATCH4 GPLD1 GPN3 GPRC5A GRAP2 GRID1 GRIN1 GRPEL1 GRWD1 GSTP1 GTF2H2C_2 GTPBP3 GTPBP4 HAGHL HBD HDAC9 HEATR1 HK2 HLA-DQA1 HLA-DQB1 HMGCS1 HNRNPDL HOMER1 HPDL HSP90B1 HSPA8 HSPD1 HTR2C HYAL4 IARS1 IFRD1 IFRD2 IGSF10 IGSF3 IL13RA2 IL6 IMP3 IMP4 IMPDH1 INAFM2 ING5 INSM1 INTS10 INTS13 IPO4 IPO5 IRF2BP2 IRF4 ISL2 ITFG2 ITM2A ITM2C JAK1 KANSL2 KARS1 KCNH5 KCNJ14 KCNK2 KIF9 LDB2 LDHB LEF1 LETM1 LETMD1 LGALS3 LGALS8 LHFPL3 LHFPL6 LIAS LIN28B LLPH LOC102724594 LRIG3 LRPPRC LSM6 LTV1 LYAR LYRM4 LZTFL1 MACIR MAFK MAGEA10 MAGOHB MALSU1 MAP3K8 MAPKAPK5 MARCKSL1 MARCOL MAT2A MCAT MCM6 MCM7 MCRIP2 MDN1 METAP2 METRN METTL1 METTL16 METTL2B METTL8 MFNG MFSD2B MFSD6L MGST1 MIPEP MIX23 MLST8 MMP7 MNDA MPHOSPH10 MPHOSPH6 MRM1 MRM2 MRM3 MRPL1 MRPL15 MRPL20 MRPL21 MRPL32 MRPL36 MRPL46 MRPL51 MRPL55 MRPS2 MRPS23 MRPS26 MRPS31 MRPS34 MRPS35 MRPS7 MRRF MRTO4 MSTO1 MT1E MT2A MTFR2 MTHFD1L MTIF2 MTLN MTPAP MTUS1 MUC19 MX1 MYB MYBBP1A MYC MYG1 NAA25 NAF1 NAT10 NCBP2AS2 NDC1 NDST4 NDUFAF2 NDUFAF4 NDUFAF6 NDUFAF8 NEBL NELFA NETO1 NFATC1 NFKBIA NFKBIB NFKBIZ NGDN NHP2 NIFK NKAIN3 NLE1 NLGN1 NLN NLRP11 NLRP4 NMBR NME1 NOAZFP NOB1 NOC2L NOC3L NOC4L NOCT NOD2 NOL10 NOL11 NOL6 NOL8 NOL9 NOLC1 NOM1 NOP14 NOP2 NOP56 NOP58 NOPCHAP1 NPM1 NPM3 NR1D1 NR1D2 NR2C2AP NR2F2 NRXN1 NSMCE4A NTHL1 NUCLEOLIN NUFIP1 NUP107 NUP160 NUP35 NXF3 NXT1 OCA2 ODC1 ORC5 OTOGL OTUD6B PABPC4 PAK1IP1 PALD1 PARPBP PAX9 PBX1 PCID2 PCNA PCNT PDCD11 PDCD2 PDCD2L PDCD5 PDE10A PDE3A PDE4B PDIA2 PDK1 PDSS1 PES1 PEX5 PFAS PGAM5 PGP PHB2 PHF5A PIK3C2G PIK3C3 PIK3R5 PIM1 PITHD1 PKIB PKMYT1 PLEKHA5 PLS3 PMAIP1 PMPCA PMS1 PNPLA3 PNPT1 POLD2 POLE2 POLE3 POLG2 POLR1B POLR1C POLR1E POLR1G POLR2H POLR2I POLR3E POLR3G POLR3H POLR3K POP7 POU3F1 PPA1 PPID PPIF PPRC1 PRDX4 PRELID3A PRIM1 PRKAR1B PRMT3 PRMT5 PRNP PROZ PRPF38B PRPS2 PRR22 PSAT1 PSME2 PSMG1 PSMG3 PSMG4 PTCD2 PTMA PTPN13 PTPRK PTRH2 PUM3 PUS1 PUS7 PUSL1 PWP1 PWP2 PXMP4 PYCR1 PYROXD2 QTGAL RABEPK RABGGTB RAC3 RAD1 RAD18 RAN RANBP1 RASAL2 RBM19 RBM28 RCC1 RCL1 REXO4 RFC3 RGS1 RGS16 RHEBL1 RIMBP2 RIMS2 RIOX2 RITA1 RLIG1 RNF157 RNPS1 ROBO1 ROR1 RPA2 RPF2 RPH3A RPIA RPL14 RPL17 RPL18A RPL21 RPL26 RPL41 RPL6 RPL7L1 RPL9 RPS10 RPS26 RPS28 RPUSD1 RPUSD2 RPUSD4 RRP1 RRP12 RRP15 RRP1B RRP8 RRP9 RRS1 RSAD1 RSL1D1 RSL24D1 RUMY4 RUNDC3B RUVBL1 RUVBL2 SACS SAMSN1 SCO1 SCRIB SDAD1 SDK2 SEH1L SEMA3E SERBP1 SERPINE2 SET SETD6 SF3B5 SFXN4 SGCZ SGK1 SH3BGRL2 SIX1 SLAMF1 SLC16A9 SLC19A1 SLC1A5 SLC25A15 SLC25A19 SLC25A21 SLC25A22 SLC25A37 SLC25A4 SLC27A5 SLC29A1 SLC38A5 SLC3A2 SLC5A6 SLC6A9 SLC7A5 SLCO4A1 SLCO5A1 SLFN12L SLX9 SNAPC1 SNAPC4 SNAPC5 SNRPF SNU13 SNX25 SPIC SPIN3 SPNS2 SQLE SRM SRRD SRSF7 SSBP1 SSBP4 ST3GAL6 STC2 STK39 SUMO3 SUPV3L1 SURF2 SURF6 SYBU TAF1A TAF1D TBC1D8 TBL3 TCAF2 TCEAL9 TCHP TCOF1 TCTN2 TEDC2 TENM1 TENT5C TERT TEX19 TFAM TFAP4 TFB2M TFCP2 TFEC TFRC THAP4 THUMPD2 TIMCC TIMM10 TIMM13 TIMM21 TIMM23B TIMM44 TIMM50 TIMM8A TIMM9 TIPIN TLCD1 TMEM145 TMEM147 TMEM177 TMEM178B TMEM201 TMEM209 TMEM74 TMPRSS9 TNFRSF13B TNFRSF19 TNFRSF8 TNIK TNIP3 TNN TOMM20 TOMM22 TOMM40 TPRKB TRAP1 TRAPPC4 TRHDE TRIB1 TRIP13 TRMT1 TRMT10C TRMT11 TRMT2A TRMT6 TRMT61A TRMU TSEN2 TSFM TSPAN7 TSR1 TTC27 TTLL11 TTLL12 TUBB2A TUBE1 TUFM TVP23A TWNK TXLNG TYRO3 UBE2G2 UBIAD1 UBL4A UCK2 ULK2 UMPS UNC13C UNC13D UNG UQCC3 UQCC4 UQCC6 URB1 URB2 USP36 USP6NL UST UTP15 UTP18 UTP20 UTP25 UTP4 UTP6 VAV3 VIM WDR12 WDR3 WDR36 WDR4 WDR43 WDR5 WDR74 WDR75 WDR77 WDR90 WFS1 WNT5A WWOX XPO5 XRCC2 YARS2 YBEY YBX3 YDJC YEATS4 YRDC ZC3H15 ZC3H8 ZFAT ZFP36L2 ZMYND19 ZNF114 ZNF121 ZNF14 ZNF140 ZNF142 ZNF202 ZNF22 ZNF253 ZNF26 ZNF264 ZNF302 ZNF354A ZNF367 ZNF462 ZNF485 ZNF521 ZNF529 ZNF530 ZNF569 ZNF616 ZNF680 ZNF706 ZNF84 ZNF850 ZNG1A ZNHIT6

Column: JCP-240-0-s003.xlsx-DOWN_FC_1_5_RPMI_Tat_vs_RPMI_iT-ensID
Genes (1268): AAK1 AAMDC ABCA1 ABCA12 ABCA7 ABCB4 ABCD1 ABHD3 ABHD4 ABHD6 ABHD8 ABTB1 ACAP1 ACBD4 ACO1 ACOX1 ACP2 ACP3 ACSF2 ACSL4 ACSS2 ACYP2 ADA ADA2 ADAM11 ADAM9 ADAMTS6 ADAMTSL2 ADCK2 ADCY5 ADCY6 ADGRE2 ADGRE5 ADPRH ADPRHL1 AFDN AFF4 AGPAT2 AGPAT4 AGRN AHCYL1 AHCYL2 AHDC1 AKAP13 AKAP7 AKR1C3 ALDH1L1 ALDH6A1 ALOX5AP ALPK1 ALPK3 ALS2 ALX4 AMPD3 AMZ1 ANK1 ANKRD24 ANKRD44 ANKRD50 ANO8 ANOS1 ANPEP ANXA2 ANXA4 ANXA9 AOAH AP3B2 APAF1 APC2 APH1B APLF APLP2 APOBEC3F APOBR APOL1 APOL2 APOL3 APOL6 APOLD1 APPBP2 ARAP1 ARFGAP3 ARG2 ARHGAP24 ARHGAP9 ARHGEF10L ARHGEF11 ARHGEF19 ARHGEF3 ARHGEF37 ARHGEF40 ARK2C ARL11 ARL15 ARL8A ARMCX2 ARMH1 ARRDC1 ARSA ARTN ASIC1 ASPHD2 ASTL ATG16L2 ATG2A ATG4A ATL1 ATM ATOH1 ATOSB ATP13A2 ATP2A3 ATP2B4 ATP6V0E2 ATP8B3 B3GNT4 B4GALNT1 B4GALT1 B4GALT5 BAIAP2L2 BCAN BCAR1 BCAR3 BCAS3 BCL7C BCL9L BFSP2 BIN1 BLVRB BMAL1 BMF BMP1 BMP3 BMPR2 BRSK1 BRWD3 BTG2 C11orf21 C12orf42 C16orf86 C19orf38 C1QTNF1 C1R C1RL C1orf198 C22orf23 C2orf92 C3 C3orf18 C4orf33 C5 C5AR1 C5AR2 C7orf78 C8orf88 CABLES2 CABP1 CACNA1A CACNA1D CACNA1E CACNB3 CADM2 CALCOCO1 CALCOCO2 CAMSAP3 CAPG CAPN1 CAPN5 CAPS CAPS2 CARD11 CARMIL1 CARMIL3 CASKIN2 CASP4 CASP6 CASP7 CAT CBARP CBFA2T3 CBL CBLN3 CBX7 CCDC102A CCDC126 CCDC136 CCDC148 CCDC194 CCDC198 CCDC32 CCDC69 CCDC85C CCDC92 CCDC9B CCM2 CCNG2 CCSER2 CD101 CD109 CD22 CD276 CD52 CD69 CD7 CD79A CD79B CD83 CD93 CDC25B CDH23 CDH26 CDH9 CDHR2 CDK18 CDK19 CDK20 CDKL1 CDKN2C CDKN2D CEL CEP170B CEP70 CERCAM CERS4 CFAP20DC CFAP299 CFAP58 CFAP61 CFAP70 CHD6 CHDH CHI3L1 CHKB CHL1 CHST11 CILP2 CISH CKAP2L CKAP4 CKB CLBA1 CLEC17A CLEC4G CLIP2 CLMN CLSTN2 CLSTN3 CLTCL1 CMIP CMKLR1 CMTM6 CNIH2 CNN2 CNNM4 CNR1 CNTNAP2 COL18A1 COL28A1 COL4A4 COL5A2 COL7A1 COL9A2 CORIN COTL1 CPD CPEB4 CPNE2 CPNE3 CPNE4 CPNE5 CPPED1 CPS1 CPT2 CRAT CRISPLD1 CRTC1 CRYBB1 CRYL1 CRYZ CSF2RB CSRNP1 CSRNP3 CSTB CTBS CTNNA1 CTNNBIP1 CTSZ CTTNBP2NL CUEDC1 CUL7 CXCR3 CXXC4 CXorf65 CYB5D2 CYP2B6 CYTH3 DAAM2 DACT3 DAGLA DAPK2 DAPP1 DBNDD1 DCDC1 DCHS1 DDO DDX60 DEDD DEF6 DENND1C DENND2B DENND4C DENND6B DEPTOR DGAT2 DGKA DGKQ DHH DHRS1 DIP2C DISP2 DLG4 DLGAP4 DMTN DMXL2 DNAAF9 DNAH1 DNAI3 DNAJB2 DNAJB5 DNAJC18 DNAJC22 DNASE1 DNASE1L1 DNASE1L3 DNM1 DNMT3B DOCK6 DOK4 DOK7 DOP1B DPYD DRC10 DRC4 DRC9 DRP2 DSCAM DSCAML1 DTX3L DUSP5 DZIP3 EBF1 EBF2 EBI3 EFCAB12 EFEMP2 EFNA1 EGR1 EGR2 EHBP1L1 EHD1 EIF2AK3 ELAPOR2 ELF4 ELMO2 EMILIN1 EMP3 EMX1 ENC1 ENDOD1 ENDOV ENO3 EPB41L1 EPB41L4A EPB41L5 EPHX1 EPSTI1 ERBB2 ERO1B ESAM ETV3L EVI5 EVI5L EXOC2 EXOC3L1 EXOC6B EYA2 EZR F11R F13A1 F8 FADS2 FAM117A FAM13C FAM167A FAM168A FAM171A2 FAM228B FAM234B FAM53A FAM8A1 FAT2 FBF1 FBLN2 FBN1 FBXL17 FBXW4 FCGR2B FCHSD1 FCRL1 FCRL2 FCRL5 FGD2 FGD3 FGFR4 FGR FHDC1 FIG4 FLOT2 FLT1 FLT4 FMNL1 FMNL3 FN1 FNDC3B FNDC5 FOS FOXO4 FREM2 FRMPD3 FRS3 FSD1 FURIN FZD1 GAB1 GAB2 GAL3ST1 GALNT10 GALNT15 GAREM1 GARIN1B GAS2L3 GBA3 GBP1 GBP2 GCHFR GCNT3 GDI1 GDPD1 GDPD5 GEM GGT7 GIMAP8 GIPC1 GIPC2 GIPR GLCE GLDC GLI1 GLI2 GM2A GMIP GNAI2 GNG2 GPC2 GPD1 GPM6A GPNMB GPR108 GPR15LG GPR162 GPR173 GPR174 GPR61 GPRIN1 GRAMD1C GRAP GREB1 GREB1L GRIK4 GRIN2B GRIN2C GRPR GSDMA GSDMB GSE1 GSN GSTM4 GUCY1B1 H2BC18 H2BC21 H3C6 H4C16 H6PD HBEGF HCST HDAC5 HDAC6 HEATR5A HELZ2 HEPACAM2 HERC6 HEXIM1 HGSNAT HMCES HMCN1 HMGCL HMOX1 HOOK2 HPCAL1 HS1BP3 HS6ST3 HSD17B14 HSPA2 HSPG2 HUNK IDH2 IFI6 IFIT5 IFT27 IFT43 IKZF4 IL10RB IL11RA IL16 IL1RAPL1 IL27RA IL2RB IL31RA IL32 IL4R IL6R IL7R ILDR2 ILK INKA1 INKA2 INPP4A INPP5F INPPL1 INSR IQGAP3 IQSEC1 IRAK2 ISYNA1 ITGA10 ITGAD ITGAM ITGAV ITGB1 ITGB5 ITGB7 ITPR1 JPH2 JUP KANK2 KAT2B KATNAL1 KATNAL2 KAZALD1 KCND1 KCNH3 KCNIP3 KCNJ2 KCNK9 KCNMB3 KCNN3 KCNN4 KCNQ4 KCNV1 KCP KCTD11 KDM4B KIAA0319 KIAA0513 KIAA1549 KIAA1614 KIAA1671 KIF13B KIF1B KLC4 KLF15 KLF8 KLHL13 KLHL22 KLHL29 KLHL3 KLHL36 KLK1 KLK3 KRCC1 KREMEN1 KRT17 LAMA2 LAMB3 LAMC1 LAPTM5 LASP1 LAX1 LBX2 LCA5 LCP2 LCT LDB3 LDHD LGALS1 LHPP LIMK1 LINGO1 LIPH LIPN LIPT2 LLGL1 LLGL2 LMBRD2 LMF1 LMNA LOC400499 LORICRIN LOXL2 LPAR3 LPAR5 LPIN1 LPXN LRATD1 LRG1 LRMDA LRP1 LRP10 LRRC63 LRRIQ3 LRRK2 LRRN2 LSP1 LTBP2 LTBP4 LY9 LYL1 LZTS3 MAB21L3 MACROD2 MAGEC3 MAGED2 MAGIX MAN2B2 MAP1A MAP3K12 MAP3K6 MAP3K7CL MAP3K9 MAP7D2 MAPK10 MAPK13 MAPK3 MAPK8IP2 MAPKAPK2 MAPRE2 MAPRE3 MARCHF11 MARCHF2 MARCO MARK4 MAST3 MATCAP2 MBD5 MC1R MCF2L MCF2L2 MCTP2 MDGA1 ME1 MED14 MEGF8 MEGF9 MEI1 MEX3A MEX3B MFGE8 MGAT3 MICALL1 MIDN MINDY1 MISP3 MKNK1 MKNK2 MLF1 MMP14 MOCS1 MORC3 MORC4 MOSPD3 MPP2 MPZ MR1 MROH8 MSRB2 MST1 MTA3 MTARC1 MTCL2 MTM1 MTMR11 MTMR8 MTURN MUC13 MVP MXD3 MXD4 MXRA8 MYBL1 MYBPC2 MYBPH MYCL MYL12A MYO18A MYO1A MYO1C MYO1G MYO3B MYO5B MYO5C MYO6 MYORG MYRF MYRIP N4BP2L1 N4BP3 NACC2 NAGS NATD1 NAV2 NCF1 NCF4 NCKAP5 NCKAP5L NEB NECAB1 NECAB3 NECTIN2 NEDD4 NEDD4L NFAM1 NFATC4 NFIX NHS NHSL3 NIBAN1 NIBAN3 NINL NIPSNAP3B NKAIN2 NKG7 NLGN3 NLRC3 NLRX1 NMRK1 NMUR2 NOL3 NOL4L NOTCH3 NPC1L1 NPW NR1I2 NR2F1 NR4A1 NR4A3 NRCAM NRGN NRP1 NRXN2 NT5DC4 NT5E NUB1 NUDT17 NUDT18 NXPE3 OASL OBSCN ODAD3 OLAH OPTN OR4C6 OSBPL7 OSTF1 OSTM1 OSTN OTULINL P2RY1 P4HA1 PACSIN1 PAH PAPLN PARP15 PARP8 PATJ PCDH1 PCDH12 PCDH17 PCED1A PCOLCE PCSK4 PDE2A PDE4DIP PDE6D PDGFRB PDK2 PDLIM2 PDLIM7 PDZD7 PEAK1 PECAM1 PELI3 PEX39 PEX6 PFKFB4 PGM5 PGPEP1 PHC1 PHETA1 PHF21B PHLDA1 PHLDB1 PHLDB2 PHOSPHO1 PHTF1 PHYH PIAS3 PICALM PIK3AP1 PIK3C2B PIK3CG PIK3R3 PILRA PINK1 PIP5K1C PIR PITPNM1 PJA1 PKD2L2 PLA2G15 PLAAT4 PLAC1 PLAUR PLCB2 PLCB3 PLCD1 PLCD3 PLCG1 PLCH1 PLD2 PLEC PLEKHB1 PLEKHG1 PLEKHG2 PLEKHG5 PLEKHH3 PLIN3 PLLP PLOD1 PLPP4 PLPPR2 PLTP PLXNA3 PLXNB1 PLXNB3 PMEL PNOC PNPLA7 PODNL1 POF1B POLN POU6F2 PPARA PPFIA3 PPFIBP1 PPM1M PPM1N PPP1R13L PPP1R3B PPP1R3F PPP2R5B PRDM5 PREX1 PRF1 PRKACA PRKCI PRKD2 PROCR PRSS27 PSD PSRC1 PSTPIP1 PTGIR PTGS1 PTK6 PTK7 PTMS PTPRB PTPRE PTPRU PWWP2B PXN QSOX1 RAB11FIP4 RAB13 RAB26 RAB29 RAB2B RAB3D RAB8B RAB9B RALB RALGAPA2 RALGPS1 RAP1A RAP1GAP RAPGEF2 RARG RASAL3 RASSF4 RASSF6 RB1 RBM43 RBMS2 RBP5 RCSD1 REEP6 RET RGS14 RGS3 RGS9 RHBDF2 RHOC RHOH RHPN1 RIGI RILPL1 RIMKLA RIMS3 RIPOR2 RNASEL RND1 RNF170 RNF215 ROGDI RP2 RPS6KA6 RRAD RRAGD RRAS RRBP1 RSPH14 RTL9 RTN2 RUBCN S100A4 SALL2 SAMD9L SASH1 SAT1 SBK1 SCAMP5 SCARF2 SCNN1D SDC3 SDCBP SDHAF4 SDSL SEC23A SEC24D SECISBP2L SELENOM SELP SEMA3A SEMA3G SEMA4B SENP7 SERINC2 SERPINB9 SERPINE1 SERPINE3 SERPINH1 SERPINI1 SERTAD1 SERTAD2 SERTAD3 SESTD1 SEZ6L2 SFN SFXN3 SGCB SGPP1 SGPP2 SH2B3 SH2D2A SH2D3C SH2D6 SH3BGRL3 SH3BP1 SH3TC1 SHANK2 SHFL SHISA4 SHKBP1 SIDT2 SIGIRR SIK2 SIPA1 SIT1 SLC12A4 SLC12A5 SLC12A6 SLC16A13 SLC18A2 SLC22A2 SLC22A23 SLC22A4 SLC23A1 SLC24A4 SLC25A29 SLC25A34 SLC25A35 SLC26A6 SLC27A1 SLC29A2 SLC29A3 SLC2A3 SLC34A3 SLC35E4 SLC35F4 SLC37A2 SLC41A1 SLC44A1 SLC44A2 SLC44A5 SLC45A3 SLC48A1 SLC49A4 SLC5A12 SLC60A1 SLC66A1 SLC6A16 SLC6A4 SLC8B1 SLC9A9 SLC9D1 SLCO2B1 SLFN5 SLITRK5 SMARCD3 SMIM14 SMO SMPD1 SNN SNPH SNRK SNTA1 SNTB2 SNX20 SNX21 SNX22 SNX24 SNX33 SNX7 SOAT2 SORBS2 SORBS3 SOS2 SOX13 SP140 SP140L SPAG4 SPATA20 SPATA2L SPATA31H1 SPIB SPOCK2 SPPL2A SPTB SPTBN4 SPTBN5 SQOR SRC SREBF1 SRGAP3 SRMS SSH3 SSX1 ST3GAL2 ST3GAL3 ST3GAL5 STAP1 STARD5 STEAP2 STING1 STX3 STX5 STXBP5L SUGCT SULF2 SULT1A1 SULT1C2 SUN2 SUSD3 SUSD6 SYK SYN2 SYNPO SYT1 SYT9 SYTL2 TAC3 TAGLN TANGO2 TAS1R3 TBC1D10A TBC1D2 TBC1D8B TBX15 TBXAS1 TCAF1 TCEAL3 TCIRG1 TCTA TDRD7 TECPR2 TENM2 TEP1 TESK2 TGFBR3L TGM5 THRA TIE1 TIGD2 TIGD3 TIGD6 TINAG TIPE1 TJP3 TLN2 TLR1 TM7SF2 TMCC2 TMEM119 TMEM132B TMEM154 TMEM185A TMEM217 TMEM229B TMEM273 TMEM37 TMEM38A TMEM44 TMEM53 TMEM63B TMEM63C TMEM65 TMEM8B TMOD2 TMT1A TNFRSF10D TNFRSF12A TNFRSF13C TNFSF14 TNFSF9 TNK2 TNKS2 TNRC6B TOM1L1 TOM1L2 TOR4A TPM4 TPMT TPST2 TRAF3IP3 TRAF5 TRANK1 TRAPPC5 TREML2 TRIM17 TRIM29 TRIM3 TRIM38 TRIM62 TRIM72 TRIOBP TRIP12 TSGA10 TSNAXIP1 TSPAN14 TSPAN31 TSPOAP1 TSSK3 TTC21A TTC39B TTC9 TTYH3 TUBB4A TXLNB U2AF1 UBTD1 UEVLD UGCG UGDH UGT2B7 UNC5CL UPK2 USB1 USP33 USP35 UTS2R VAMP5 VAV1 VCL VDR VIL1 VWA5A VWA5B2 WBP1L WBP2NL WDR5B WDR88 WDTC1 WHRN WNK4 WNT10A WNT10B WNT6 WT1 WWTR1 YES1 YPEL1 YPEL5 ZBP1 ZBTB42 ZBTB7B ZC2HC1C ZC3H6 ZC4H2 ZCWPW1 ZER1 ZFP36 ZFP92 ZMIZ1 ZMYM1 ZMYND12 ZNF185 ZNF213 ZNF254 ZNF280D ZNF319 ZNF358 ZNF395 ZNF438 ZNF513 ZNF580 ZNF627 ZNF629 ZNF641 ZNF648 ZNF653 ZNF711 ZNF774 ZNF862 ZSCAN31 ZSWIM4 ZSWIM6 ZSWIM8 ZYX

Column: JCP-240-0-s003.xlsx-DOWN_FC_1_5_RPMI_Tat_vs_RPMI_iT-gene_name
Genes (1281): AAK1 AAMDC ABCA1 ABCA12 ABCA7 ABCB4 ABCD1 ABHD3 ABHD4 ABHD6 ABHD8 ABTB1 ACAP1 ACBD4 ACO1 ACOX1 ACP2 ACP3 ACSF2 ACSL4 ACSS2 ACYP2 ADA ADA2 ADAM11 ADAM9 ADAMTS6 ADAMTSL2 ADCK2 ADCY5 ADCY6 ADGRE2 ADGRE5 ADPRH ADPRHL1 AFDN AFF4 AGPAT2 AGPAT4 AGRN AHCYL1 AHCYL2 AHDC1 AKAP13 AKAP7 AKR1C3 ALDH1L1 ALDH6A1 ALOX5AP ALPK1 ALPK3 ALS2 ALX4 AMPD3 AMZ1 ANK1 ANKRD24 ANKRD44 ANKRD50 ANO8 ANOS1 ANPEP ANXA2 ANXA4 ANXA9 AOAH AP3B2 APAF1 APC2 APH1B APLF APLP2 APOBEC3F APOBR APOL1 APOL2 APOL3 APOL6 APOLD1 APPBP2 ARAP1 ARFGAP3 ARG2 ARHGAP24 ARHGAP9 ARHGEF10L ARHGEF11 ARHGEF19 ARHGEF3 ARHGEF37 ARHGEF40 ARK2C ARL11 ARL15 ARL8A ARMCX2 ARMH1 ARRDC1 ARSA ARTN ASIC1 ASPHD2 ASTL ATG16L2 ATG2A ATG4A ATL1 ATM ATOH1 ATOSB ATP13A2 ATP2A3 ATP2B4 ATP6V0E2 ATP8B3 B3GNT4 B4GALNT1 B4GALT1 B4GALT5 BAIAP2L2 BCAN BCAR1 BCAR3 BCAS3 BCL7C BCL9L BFSP2 BIN1 BLVRB BMAL1 BMF BMP1 BMP3 BMPR2 BRSK1 BRWD3 BTG2 C11orf21 C12orf42 C16orf86 C19orf38 C1QTNF1 C1R C1RL C1orf198 C22orf23 C2orf92 C3 C3orf18 C4orf33 C5 C5AR1 C5AR2 C8orf88 CABLES2 CABP1 CACNA1A CACNA1D CACNA1E CACNB3 CADM2 CALCOCO1 CALCOCO2 CAMSAP3 CAPG CAPN1 CAPN5 CAPS CAPS2 CARD11 CARMIL1 CARMIL3 CASKIN2 CASP4 CASP6 CASP7 CAT CBARP CBFA2T3 CBL CBLN3 CBX7 CCDC102A CCDC126 CCDC136 CCDC148 CCDC198 CCDC32 CCDC69 CCDC85C CCDC92 CCDC9B CCM2 CCNG2 CCSER2 CD101 CD109 CD22 CD276 CD52 CD69 CD7 CD79A CD79B CD83 CD93 CDC25B CDH23 CDH26 CDH9 CDHR2 CDK18 CDK19 CDK20 CDKL1 CDKN2C CDKN2D CEL CEP170B CEP70 CERCAM CERS4 CES5A CFAP20DC CFAP299 CFAP58 CFAP61 CFAP70 CHD6 CHDH CHI3L1 CHKB CHL1 CHST11 CILP2 CISH CKAP2L CKAP4 CKB CLBA1 CLEC17A CLEC4G CLIP2 CLMN CLSTN2 CLSTN3 CLTCL1 CMIP CMKLR1 CMTM6 CNIH2 CNN2 CNNM4 CNR1 CNTNAP2 COL18A1 COL28A1 COL4A4 COL5A2 COL7A1 COL9A2 CORIN COTL1 CPD CPEB4 CPNE2 CPNE3 CPNE4 CPNE5 CPPED1 CPS1 CPT2 CRAT CRISPLD1 CRTC1 CRYBB1 CRYL1 CRYZ CSF2RB CSRNP1 CSRNP3 CSTB CTBS CTNNA1 CTNNBIP1 CTSZ CTTNBP2NL CUEDC1 CUL7 CXCR3 CXXC4 CXorf65 CYB5D2 CYP2B6 CYTH3 DAAM2 DACT3 DAGLA DAPK2 DAPP1 DBNDD1 DCDC1 DCHS1 DDO DDX60 DEDD DEF6 DENND1C DENND2B DENND4C DENND6B DEPTOR DGAT2 DGKA DGKQ DHH DHRS1 DIP2C DISP2 DLG4 DLGAP4 DMTN DMXL2 DNAAF9 DNAH1 DNAI3 DNAJB2 DNAJB5 DNAJC18 DNAJC22 DNASE1 DNASE1L1 DNASE1L3 DNM1 DNMT3B DOCK6 DOK4 DOK7 DOP1B DPYD DRC10 DRC4 DRC9 DRP2 DSCAM DSCAML1 DTX3L DUSP5 DZIP3 EBF1 EBF2 EBI3 EFCAB12 EFEMP2 EFNA1 EGR1 EGR2 EHBP1L1 EHD1 EIF2AK3 ELAPOR2 ELF4 ELMO2 EMILIN1 EMP3 EMX1 ENC1 ENDOD1 ENDOV ENO3 EPB41L1 EPB41L4A EPB41L5 EPHX1 EPSTI1 ERBB2 ERO1B ESAM ETV3L EVI5 EVI5L EXOC2 EXOC3L1 EXOC6B EYA2 EZR F11R F13A1 F8 FADS2 FAM117A FAM13C FAM167A FAM168A FAM171A2 FAM228B FAM234B FAM53A FAM8A1 FAT2 FBF1 FBLN2 FBN1 FBXL17 FBXW4 FCGR2B FCHSD1 FCRL1 FCRL2 FCRL5 FGD2 FGD3 FGFR4 FGR FHDC1 FIG4 FLOT2 FLT1 FLT4 FMNL1 FMNL3 FN1 FNDC3B FNDC5 FOS FOXO4 FOXO6 FREM2 FRMPD3 FRS3 FSD1 FURIN FZD1 GAB1 GAB2 GAL3ST1 GALNT10 GALNT15 GAREM1 GARIN1B GAS2L3 GBA3 GBP1 GBP2 GCHFR GCNT3 GDI1 GDPD1 GDPD5 GEM GGT7 GIMAP8 GIPC1 GIPC2 GIPR GLCE GLDC GLI1 GLI2 GM2A GMIP GNAI2 GNG2 GPC2 GPD1 GPM6A GPNMB GPR108 GPR15LG GPR162 GPR173 GPR174 GPR61 GPRIN1 GRAMD1C GRAP GREB1 GREB1L GRIK4 GRIN2B GRIN2C GRPR GSDMA GSDMB GSE1 GSN GSTM4 GSTT1 GUCY1B1 H2BC18 H2BC21 H3C6 H4C16 H6PD HBEGF HCST HDAC5 HDAC6 HEATR5A HELZ2 HEPACAM2 HERC6 HEXIM1 HGSNAT HMCES HMCN1 HMGCL HMOX1 HOOK2 HPCAL1 HS1BP3 HS6ST3 HSD17B14 HSPA2 HSPG2 HUNK IDH2 IFI27L2 IFI6 IFIT5 IFT27 IFT43 IKZF4 IL10RB IL11RA IL16 IL1RAPL1 IL27RA IL2RB IL31RA IL32 IL4R IL6R IL7R ILDR2 ILK INKA1 INKA2 INPP4A INPP5F INPPL1 INSR IQGAP3 IQSEC1 IRAK2 ISYNA1 ITGA10 ITGAD ITGAM ITGAV ITGB1 ITGB5 ITGB7 ITPR1 JPH2 JUP KANK2 KAT2B KATNAL1 KATNAL2 KAZALD1 KCND1 KCNH3 KCNIP3 KCNJ2 KCNK9 KCNMB3 KCNN3 KCNN4 KCNQ4 KCNV1 KCP KCTD11 KDM4B KIAA0319 KIAA0513 KIAA1549 KIAA1614 KIAA1671 KIF13B KIF1B KLC4 KLF15 KLF8 KLHL13 KLHL22 KLHL29 KLHL3 KLHL36 KLK1 KLK3 KRCC1 KREMEN1 KRT17 LAMA2 LAMB3 LAMC1 LAPTM5 LASP1 LAX1 LBX2 LCA5 LCP2 LCT LDB3 LDHD LGALS1 LHPP LILRB4 LIMK1 LINGO1 LIPH LIPN LIPT2 LLGL1 LLGL2 LMBRD2 LMF1 LMNA LMNTD2 LOXL2 LPAR3 LPAR5 LPIN1 LPXN LRATD1 LRG1 LRMDA LRP1 LRP10 LRRC56 LRRC63 LRRIQ3 LRRK2 LRRN2 LSP1 LTBP2 LTBP4 LY9 LYL1 LZTS3 MAB21L3 MACROD2 MAGEC3 MAGED2 MAGIX MAN2B2 MAP1A MAP3K12 MAP3K6 MAP3K7CL MAP3K9 MAP7D2 MAPK10 MAPK13 MAPK3 MAPK8IP2 MAPKAPK2 MAPRE2 MAPRE3 MARCHF11 MARCHF2 MARCO MARK4 MAST3 MATCAP2 MBD5 MC1R MCF2L MCF2L2 MCTP2 MDGA1 ME1 MED14 MEGF8 MEGF9 MEI1 MEX3A MEX3B MFGE8 MGAT3 MICALL1 MIDN MIEF2 MINDY1 MISP3 MKNK1 MKNK2 MLF1 MMP14 MOCS1 MORC3 MORC4 MOSPD3 MPP2 MPZ MR1 MROH8 MSRB2 MST1 MTA3 MTARC1 MTCL2 MTM1 MTMR11 MTMR8 MTURN MUC13 MVP MXD3 MXD4 MXRA8 MYBL1 MYBPC2 MYBPH MYCL MYL12A MYO18A MYO1A MYO1C MYO1G MYO3B MYO5B MYO5C MYO6 MYORG MYRF MYRIP N4BP2L1 N4BP3 NACC2 NAGS NATD1 NAV2 NCF1 NCF4 NCKAP5 NCKAP5L NCOR2 NEB NECAB1 NECAB3 NECTIN2 NEDD4 NEDD4L NFAM1 NFATC4 NFIX NHS NHSL3 NIBAN1 NIBAN3 NINL NIPSNAP3B NKAIN2 NKG7 NLGN2 NLGN3 NLRC3 NLRX1 NMRK1 NMUR2 NOL3 NOL4L NOTCH3 NPC1L1 NPW NR1I2 NR2F1 NR4A1 NR4A3 NRCAM NRGN NRP1 NRXN2 NT5DC4 NT5E NTAN1 NUB1 NUDT17 NUDT18 NXPE3 OASL OBSCN ODAD3 OLAH OPTN OR4C6 OSBPL7 OSTF1 OSTM1 OSTN OTULINL P2RY1 P4HA1 PACSIN1 PAH PAPLN PARP15 PARP8 PATJ PCDH1 PCDH12 PCDH17 PCED1A PCOLCE PCSK4 PDE2A PDE4DIP PDE6D PDGFRB PDK2 PDLIM2 PDLIM7 PDZD7 PEAK1 PECAM1 PELI3 PEX39 PEX6 PFKFB4 PGM5 PGPEP1 PHC1 PHETA1 PHF21B PHLDA1 PHLDB1 PHLDB2 PHOSPHO1 PHTF1 PHYH PIAS3 PICALM PIK3AP1 PIK3C2B PIK3CG PIK3R3 PILRA PINK1 PIP5K1C PIR PITPNM1 PJA1 PKD2L2 PLA2G15 PLAAT4 PLAC1 PLAUR PLCB2 PLCB3 PLCD1 PLCD3 PLCG1 PLCH1 PLD2 PLEC PLEKHB1 PLEKHG1 PLEKHG2 PLEKHG5 PLEKHH3 PLIN3 PLLP PLOD1 PLPP4 PLPPR2 PLTP PLXNA3 PLXNB1 PLXNB3 PMEL PNOC PNPLA7 PODNL1 POF1B POLN POU6F2 PPARA PPFIA3 PPFIBP1 PPM1M PPM1N PPP1R13L PPP1R3B PPP1R3F PPP2R5B PRDM5 PREX1 PRF1 PRKACA PRKCI PRKD2 PROCR PRSS27 PSD PSRC1 PSTPIP1 PTGIR PTGS1 PTK6 PTK7 PTMS PTP4A3 PTPRB PTPRE PTPRU PWWP2B PXN QSOX1 RAB11FIP4 RAB13 RAB26 RAB29 RAB2B RAB3D RAB8B RAB9B RALB RALGAPA2 RALGPS1 RAP1A RAP1GAP RAPGEF2 RARG RASAL3 RASSF4 RASSF6 RB1 RBM43 RBMS2 RBP5 RCSD1 REEP6 RET RGS14 RGS3 RGS9 RHBDF2 RHOC RHOH RHPN1 RIGI RILPL1 RIMKLA RIMS3 RIPOR2 RNASEL RND1 RNF170 RNF215 ROGDI RP2 RPS6KA6 RRAD RRAGD RRAS RRBP1 RSPH14 RTL9 RTN2 RUBCN S100A4 SALL2 SAMD9L SASH1 SAT1 SBK1 SCAMP5 SCARF2 SCNN1D SDC3 SDCBP SDHAF4 SDSL SEC23A SEC24D SECISBP2L SELENOM SELP SEMA3A SEMA3G SEMA4B SENP7 SERINC2 SERPINB9 SERPINE1 SERPINE3 SERPINH1 SERPINI1 SERTAD1 SERTAD2 SERTAD3 SESTD1 SEZ6L2 SFN SFXN3 SGCB SGPP1 SGPP2 SH2B3 SH2D2A SH2D3C SH2D6 SH3BGRL3 SH3BP1 SH3TC1 SHANK2 SHFL SHISA4 SHKBP1 SIDT2 SIGIRR SIK2 SIPA1 SIT1 SLC12A4 SLC12A5 SLC12A6 SLC12A7 SLC16A13 SLC18A2 SLC22A2 SLC22A23 SLC22A4 SLC23A1 SLC24A4 SLC25A29 SLC25A34 SLC25A35 SLC26A6 SLC27A1 SLC29A2 SLC29A3 SLC2A3 SLC2A6 SLC34A3 SLC35E4 SLC35F4 SLC37A2 SLC41A1 SLC44A1 SLC44A2 SLC44A5 SLC45A3 SLC48A1 SLC49A4 SLC5A12 SLC60A1 SLC66A1 SLC67A1 SLC6A16 SLC6A4 SLC8B1 SLC9A9 SLC9D1 SLCO2B1 SLFN5 SLITRK5 SMARCD3 SMIM14 SMO SMPD1 SNN SNPH SNRK SNTA1 SNTB2 SNX20 SNX21 SNX22 SNX24 SNX33 SNX7 SOAT2 SORBS2 SORBS3 SOS2 SOX13 SP140 SP140L SPAG4 SPATA20 SPATA2L SPATA31H1 SPIB SPOCK2 SPPL2A SPTB SPTBN4 SPTBN5 SQOR SRC SREBF1 SRGAP3 SRMS SSH3 SSX1 ST3GAL2 ST3GAL3 ST3GAL5 STAP1 STARD5 STEAP2 STING1 STX3 STX5 STXBP5L SUGCT SULF2 SULT1A1 SULT1C2 SUN2 SUSD3 SUSD6 SYK SYN2 SYNGAP1 SYNPO SYT1 SYT9 SYTL2 TAC3 TAGLN TANGO2 TAS1R3 TBC1D10A TBC1D2 TBC1D8B TBX15 TBXAS1 TCAF1 TCEAL3 TCIRG1 TCTA TDRD7 TECPR2 TENM2 TEP1 TESK2 TGFBR3L TGM5 THRA TIE1 TIGD2 TIGD3 TIGD6 TINAG TIPE1 TJP3 TLN2 TLR1 TM7SF2 TMCC2 TMEM119 TMEM132B TMEM154 TMEM185A TMEM217 TMEM229B TMEM273 TMEM37 TMEM38A TMEM44 TMEM53 TMEM63B TMEM63C TMEM65 TMEM8B TMOD2 TMT1A TNFRSF10D TNFRSF12A TNFRSF13C TNFSF14 TNFSF9 TNK2 TNKS2 TNRC6B TOM1L1 TOM1L2 TOR4A TPM4 TPMT TPST2 TRAF3IP3 TRAF5 TRANK1 TRAPPC5 TREML2 TRIM17 TRIM29 TRIM3 TRIM38 TRIM62 TRIM72 TRIOBP TRIP12 TSGA10 TSNAXIP1 TSPAN14 TSPAN31 TSPOAP1 TSSK3 TTC21A TTC39B TTC9 TTYH3 TUBB4A TXLNB U2AF1 UBTD1 UEVLD UGCG UGDH UGT2B7 UNC5CL UPK2 USB1 USP33 USP35 UTS2R VAMP5 VAV1 VCL VDR VIL1 VWA5A VWA5B2 WBP1L WBP2NL WDR5B WDR88 WDTC1 WHRN WNK4 WNT10A WNT10B WNT6 WT1 WWTR1 YES1 YPEL1 YPEL5 ZBP1 ZBTB42 ZBTB7B ZC2HC1C ZC3H6 ZC4H2 ZCWPW1 ZER1 ZFP36 ZFP92 ZMIZ1 ZMYM1 ZMYND12 ZNF117 ZNF185 ZNF213 ZNF254 ZNF280D ZNF319 ZNF358 ZNF395 ZNF438 ZNF513 ZNF580 ZNF627 ZNF629 ZNF641 ZNF648 ZNF653 ZNF711 ZNF774 ZNF862 ZSCAN31 ZSWIM4 ZSWIM6 ZSWIM8 ZYX

Column: JCP-240-0-s003.xlsx-UP_FC_1_5_RPMI_iTat_dox-_vs_RPM-ensID; JCP-240-0-s003.xlsx-UP_FC_1_5_RPMI_iTat_dox-_vs_RPM-gene_name
Genes (33): ANXA1 BTG2 C8orf88 CMKLR1 DOCK9 DUSP5 EGR1 EGR2 ENC1 FAM135B FCRL5 FCRLA H3-3A LAMB3 LPXN NEDD4 NRXN3 PHACTR1 PIK3CG RGS1 RRAGD RTL9 S100A4 SERPINB2 SGPP2 SHROOM3 SLC37A2 SMIM14 SPIB TENM4 TMEM63C TRAF3IP3 VAV3

Column: JCP-240-0-s003.xlsx-DOWN_FC_1_5_RPMI_iTat_dox-_vs_R-ensID
Genes (42): ASS1 ATXN1 BZW2 CACNB2 CDC42BPB CPED1 CPVL CTNND2 DCAF8L1 FGFR1 GNA15 GRAP2 GSTP1 GYPC HDAC9 ITM2A ITM2C JAK1 KCNA3 LIN28B MEI4 MT1E NDST4 NLRP4 NPAS3 NXF3 PALD1 PLS3 RIMBP2 ROBO1 SLC25A21 SLCO4A1 SPIN3 TENM1 TNN TVP23A UNC13D USP18 VIM WWOX ZNF264 ZNF302

Column: JCP-240-0-s003.xlsx-DOWN_FC_1_5_RPMI_iTat_dox-_vs_R-gene_name
Genes (43): ASS1 ATXN1 BZW2 CACNB2 CDC42BPB CPED1 CPVL CTNND2 DCAF8L1 FAN1 FGFR1 GNA15 GRAP2 GSTP1 GYPC HDAC9 ITM2A ITM2C JAK1 KCNA3 LIN28B MEI4 MT1E NDST4 NLRP4 NPAS3 NXF3 PALD1 PLS3 RIMBP2 ROBO1 SLC25A21 SLCO4A1 SPIN3 TENM1 TNN TVP23A UNC13D USP18 VIM WWOX ZNF264 ZNF302
